Source: Rummagene, which extracts columns of genes from supplementary tables. Genes are given as human symbols even where the study used another organism, and not in the table's order.

Genes (6): CYBB GATA2 IFNGR1 IKBKG IRF8 STAT1
Column: v1.xml-Table_1-Gene

Paper: PMC10339357
